Source: Rummagene, which extracts columns of genes from supplementary tables. Genes are given as human symbols even where the study used another organism, and not in the table's order.

Genes (9): CLDN18, CRACD, GAP43, GFAP, LYZ, RPTN, SERPINB6, TNNC1, ZEB1
Column: v1.xml-Table_2-a_Top_10_up-regulated_genes

Genes (11): DOK5, FABP7, FEZ1, GAP43, GFAP, MT3, MTUS1, SCRN1, SYNJ1, TCEAL2, TUBB2B
Column: v1.xml-Table_6-Genesymbol

Paper: PMC5671344
